Paper: PMC8771561 (part 6 of 7)
Source: Rummagene, which extracts columns of genes from supplementary tables. Genes are given as human symbols even where the study used another organism, and not in the table's order.

Column: thnov12p1074s7.xlsx-Supplementary_table_6_3-Unnamed_2
Caption: Supplementary table 6  Click here for additional data file
Genes (182): ITGAL MEFV CCL4 JUND AP1S2 THBS1 OAS1 EHD1 JMJD1C BCL2A1 IRS2 SPN LYZ FTH1 MYD88 PPIF NFKB2 MGST1 PECAM1 MT2A SRSF5 MBOAT7 CREB5 SIRPB1 ATP1B3 RARA RPL11 CREM UBE2D1 FCER1G PARVG NOTCH2 F3 RAC2 RPS13 OLR1 NBN PMAIP1 TNFSF13B STX11 B4GALT1 HLA-C TNFSF10 SEPTIN9 CXCL2 CDKN1A FCAR CD55 PFKFB3 ETS2 CXCL3 BST1 SERPINB9 ADCY9 RPS9 GADD45B LILRA1 DUSP2 SERPINA1 SMAP2 NAMPT CFLAR CLEC4E FOSL2 WARS1 IRF7 SOD2 HPSE BTG1 SH3KBP1 VNN2 KCNE1 SERPINB1 NFKB1 NLRP3 FLT1 SAT1 CLEC7A MCL1 VIM IRAK3 TCF7L2 FYN IL1B CCL20 ZFP36 CYCS NFKBIZ VCAN CD37 OR2B11 MX1 PTGS2 RXRA H3-3B PDE4B CCL4L2 C5AR1 TBL1X VASP POLR1F RGS2 COL1A1 PNPLA2 LSP1 IVNS1ABP BCL6 LCP2 HK2 LRRK2 CASP1 IL23A ITGAM RASGRP2 CYP1B1 CEBPB EZR NFE2L2 CD36 MSN WAS CTSS DDX3X GCH1 EIF1B ITGB2 CDKN2D RIPK2 PGD OSM IL6 SOCS3 BCL3 UPP1 EREG SLC11A1 RASSF5 CXCL8 LILRA5 LILRA2 DNAJA1 PPP1CB HCK PILRA BIRC3 TNF TNFAIP3 LYN TKT TNFRSF1B IL1A CD48 SERPINB2 CKAP4 HBEGF ACSL1 CHST15 THBD PTPRC DIAPH1 MAP3K8 CD14 LDLR PPP1R15A NFKBIA FPR1 PABPC1 AREG EIF1 GABARAPL1 CSF3R CDA REL CFP BTG2 FGR ATP2B1 EGR3 XBP1 CORO1A ARRB2 PLAUR

Column: thnov12p1074s7.xlsx-Supplementary_table_6_3-Unnamed_3
Caption: Supplementary table 6  Click here for additional data file
Genes (183): PNPLA2 AREG MBOAT7 SLC11A1 DNAJA1 SRSF5 NLRP3 CCL4 EHD1 VIM SERPINB9 CDKN2D RARA EZR RGS2 IVNS1ABP CFLAR RXRA SEPTIN9 PARVG LILRA5 GCH1 BCL2A1 TNFSF13B CD48 ITGAL NFE2L2 H3-3B PECAM1 BCL6 POLR1F CCL4L2 OLR1 MSN C5AR1 FGR ITGAM KCNE1 UBE2D1 CHST15 SMAP2 DIAPH1 NAMPT LYN CXCL3 NFKB2 PMAIP1 CFP CYCS XBP1 PTGS2 TBL1X ZFP36 TNFRSF1B F3 CORO1A UPP1 SOD2 EGR3 CD37 ITGB2 HPSE PFKFB3 IL1A CASP1 PABPC1 NFKBIA MEFV CD36 NOTCH2 ATP2B1 PPP1CB CCL20 CLEC7A BCL3 JMJD1C ATP1B3 HK2 FYN RPS9 TKT SAT1 LILRA2 PPIF CTSS THBD RIPK2 CXCL8 FCER1G TNFSF10 VASP OR2B11 ETS2 FOSL2 CREB5 RAC2 IL23A NBN DUSP2 BTG2 VNN2 BIRC3 PDE4B EREG JUND GABARAPL1 FPR1 LILRA1 HBEGF NFKB1 RASSF5 RASGRP2 LCP2 CYP1B1 NFKBIZ B4GALT1 TNF PPP1R15A IRF7 CDKN1A SERPINB1 EIF1B CXCL2 MYD88 THBS1 PLAUR BTG1 IL1B LDLR RPL11 IRS2 PILRA VCAN STX11 ARRB2 MCL1 SERPINA1 SERPINB2 FCAR HLA-C MAP3K8 CD14 SIRPB1 SOCS3 IRAK3 ACSL1 WAS LRRK2 SH3KBP1 CKAP4 LILRB1 PGD CDA HCK CD55 REL OSM WARS1 PTPRC RPS13 EIF1 TNFAIP3 CEBPB FTH1 LYZ LSP1 MT2A TCF7L2 FLT1 COL1A1 GADD45B ADCY9 CREM SPN CSF3R CLEC4E BST1 MGST1 IL6 OAS1 DDX3X MX1 AP1S2

Column: thnov12p1074s7.xlsx-Supplementary_table_6_5-Unnamed_2
Caption: Supplementary table 6  Click here for additional data file
Genes (196): BAMBI LIPA CD9 ATP6V1H ATP6V1A C1QA GNPTAB CTSK MARCKS HSD3B7 EPB41L2 ACTG1 HSP90B1 CA2 LAMP2 PLTP SLC1A3 PRNP CYP27A1 ITGB3 CCL2 SCARB2 TNFRSF9 ACP2 SEPTIN11 LPL FUCA1 ITGAV F2R DSC2 AKR1A1 CD276 ATP1B1 SDC2 RCAN1 SLC11A2 GM2A IQGAP2 PLAU TREM2 LILRB4 ABCA1 LAMP1 C1QC EOGT STAT1 EXT1 FOLR2 CTSZ PARP1 ASAH1 TNFRSF11A ABCC3 GLUL SGPL1 CADM1 RAB13 SLC17A5 SLC40A1 ABCC5 PSAP TPI1 ITGB5 COL6A1 ATP6V0E1 TXNRD1 ATP6V0D2 NCOA4 ALDOA MGST3 AKR1B1 NRP1 AP1B1 SPP1 PLD3 CD99 NPC2 MMP9 PTGDS SPRED1 CTSC GATM RGL1 C3AR1 COL27A1 HLA-E HMOX1 LMAN1 SLC7A8 APOE HSPA5 MAP4K4 KCNMA1 SCD CD63 ME1 HSP90AA1 ATP6V0B HLA-A CTSB ARHGAP10 GPX1 IL2RA B2M DNASE2 JUN CCL8 HEXB ENPP2 PLA2G7 CTSL TPP1 AP2A2 WWC1 NDUFB2 DPP4 HSPD1 CD72 SLC29A1 IDH1 CKB ATP6V1C1 MAF CALR PTPN1 CLTC CCL13 NR1H3 SLC2A5 RPN2 CST3 VEGFB NCEH1 CXCL12 LGMN NUPR1 MGAT4A SIGLEC1 HERPUD1 PAPSS2 AK5 HSPA8 RRAGD C2 CBLB F13A1 IL13RA1 ITGA2 EGR1 RDX KCNJ5 A2M TFRC GNPDA1 LAPTM4A ATP6V1G1 ATP6V1B2 CXCL16 ALDH1A1 DUSP6 NFATC1 LILRB5 BCAP31 NLN FTL CXCL13 ATP5MC3 GNS SDC3 PLA2G2D C1QB TNFRSF21 ATP6AP1 MMP14 DOCK4 MITF HSP90AB1 SLC25A5 SERPING1 GSTO1 GCLC NPL SH3GL2 MGLL CCL18 COLEC12 MSR1 UGCG FOS COX6C CD59 WWP1 BCAT1 F5 CD209 CYFIP1

Column: thnov12p1074s7.xlsx-Supplementary_table_6_5-Unnamed_3
Caption: Supplementary table 6  Click here for additional data file
Genes (197): MAP4K4 EPB41L2 PARP1 ATP6V0D2 SDC3 UGCG COLEC12 CBLB SLC29A1 GPX1 SERPING1 HERPUD1 C3AR1 TNFRSF21 MGAT4A CTSL SCARB2 ENPP2 CTSZ ITGA2 PLA2G2D KCNMA1 NR1H3 MAF ABCA1 IL2RA RDX SLC17A5 CD209 PLTP ITGAV LAMP1 ATP6V1C1 HLA-E CST3 TPP1 EOGT PSAP DUSP6 NFATC1 SCD TFRC LIPA GNPTAB IDH1 CTSK MGLL MMP14 HSPA5 PTPN1 LGMN WWC1 BCAP31 KCNJ5 NRP1 F13A1 APOE SLC1A3 CLTC CALR CCL2 CXCL13 ATP6V1H IQGAP2 TNFRSF9 CYP27A1 LMAN1 GM2A ATP6AP1 LILRB5 PRNP HSPA8 SLC2A5 SPP1 CD276 MSR1 HMOX1 MARCKS F2R ATP5MC3 AP2A2 SDC2 MGST3 ABCC5 CXCL12 ATP6V1G1 ABCC3 COX6C PTGDS BAMBI NCOA4 SLC11A2 HEXB TPI1 ALDH1A1 NDUFB2 AP1B1 ATP6V0B CD9 GNPDA1 AK5 ITGB5 FOS RRAGD NUPR1 ME1 CD59 AKR1B1 SIGLEC1 MITF GCLC GLUL SLC7A8 A2M CTSC HSP90AA1 ATP6V1A JUN HSD3B7 DOCK4 SH3GL2 RPN2 SPRED1 SLC25A5 RCAN1 SEPTIN11 C2 DNASE2 ACTG1 ATP6V1B2 CADM1 NPL FTL LAPTM4A DSC2 BCAT1 CTSB CD72 CA2 SLC40A1 RAB13 ATP1B1 NPC2 COL6A1 EXT1 TREM2 HSP90AB1 CXCL16 ALDOA FUCA1 CCL18 NCEH1 STAT1 ITGB3 CDK2 GATM ARHGAP10 CD99 DPP4 GSTO1 GNS NLN TXNRD1 CKB C1QC PAPSS2 CYFIP1 EGR1 RGL1 LILRB4 C1QB SGPL1 C1QA F5 ASAH1 PLD3 HSP90B1 MMP9 ATP6V0E1 HLA-A LPL CD63 WWP1 PLAU VEGFB TNFRSF11A HSPD1 LAMP2 FOLR2 ACP2 B2M COL27A1 IL13RA1 CCL8 CCL13 AKR1A1 PLA2G7

Column: thnov12p1074s7.xlsx-Supplementary_table_6_7-Unnamed_2; thnov12p1074s7.xlsx-Supplementary_table_6_7-Unnamed_3
Caption: Supplementary table 6  Click here for additional data file
Genes (109): ITGA9 CTSH CFL1 CLDN1 MEF2C CCR7 CXCR4 SDS ARHGDIB UNC5B LMNA LDHA RPS5 VAMP8 PFN1 RB1 HLA-DRB5 MARCKSL1 GSN CANX DSE C3 P2RY6 RPL37A VEGFA DBI HLA-DQA2 HLA-DQB1 PPA1 IL7R SGK1 ACTB RPS29 LILRB2 HS3ST1 TRAF1 NR4A3 CD74 CD1E HMGN1 CX3CR1 CD81 CSF1R RPL28 RPS11 FN1 HSPH1 RPS16 DNMT1 CHST2 RPS14 HLA-DRB1 TUBB PLD4 RPS2 CD4 LAMP3 CIITA ITGA4 RPL29 RAC1 RPS19 FCER1A RPS24 FPR3 ITPR2 ATF3 PPT1 LILRB1 CCR2 DPYSL2 PTMA FSCN1 GNAI2 RPL8 RPL34 SLC16A10 RALA SUMO3 CD1C FCGR2B HSPB1 PDIA4 ALCAM ID3 ETV5 HLA-DMB RPL23 HLA-DOA IL21R HLA-DRA YWHAH HLA-DQA1 CD1A STING1 HSPA1A TMSB4X PDIA3 IFNGR1 HLA-DPA1 CYP2S1 RPS18 HLA-DPB1 MRC1 RPL31 RPLP0 RPL27A GNAS PTGS1

Column: thnov12p1074s7.xlsx-Supplementary_table_6_9-Unnamed_2
Caption: Supplementary table 6  Click here for additional data file
Genes (335): WSB1 LCP1 PELI1 OASL SOCS3 LILRA1 SULT1B1 SOD2 RAB27A IL1B SIRPB1 CSRNP1 ITGB2 DIAPH1 THBS1 MTARC1 CD52 CCNL1 POLR1F NRGN MYD88 GCA CDA CYP1B1 SMCHD1 GBP5 S100A6 LDLR ARRB2 PPIF SERPINB2 UBXN11 RPH3A PLEK CHST15 SP110 CORO1A AGTPBP1 LCP2 PMAIP1 CAST TNFRSF1B SULF2 RBP7 FCER1G IL1A CRISPLD2 REL SAMSN1 PTPRC ARL5B MEGF9 ADGRE5 IFI44L TNFSF10 AHNAK S100A8 DENND5A IL1RN CDKN1A CFLAR PNPLA8 MEFV SMAP2 SAT1 MAP3K8 OLR1 NFIL3 IER2 APOBEC3A IL6 CD300E GBP2 PLBD1 DYSF JMJD1C TET2 OR2B11 DNAJA1 NFKBIZ RARA TNF CXCL3 RPS13 BCL3 GMFG PNRC1 NOTCH2 GCH1 SERPINA1 VMP1 OAS1 RTN3 CLEC4E CCRL2 ZFP36 RASSF3 CREM NFE2L2 PLAC8 TNFAIP2 S100A9 PARP14 IFI6 ATP1B3 LILRA5 TREM1 DDX3X CSTA AP1S2 ECE1 NFKB2 IFITM2 PARVG ATP2B1 SLC11A1 SEPTIN9 SERPINB1 IVNS1ABP PGD FYN MNDA SLC7A5 NAF1 MCL1 TNFAIP6 PRAM1 MPP7 IRS2 RILPL2 LYZ RPS9 UPP1 CCL20 RAC2 C9orf72 GAS7 VNN2 TAGLN2 KDM6B MBOAT7 CYCS WARS1 TBL1X SLC24A4 CASP1 IRF7 B4GALT1 LYST MSN TNFSF13B RAB20 FCAR LILRA2 SERPINB9 CCL4L2 RYBP OXSR1 BASP1 CTSS CXCL2 PLP2 FBXL5 HLA-C PECAM1 EIF1B SERP1 DUSP2 KCNE1 VCAN ANXA1 FLT1 ADM DOCK8 BACH1 WAS BCL2A1 ZNF281 CD55 TKT IFI44 AGTRAP VIM PNPLA2 PIM3 FGR SLC2A3 RXRA CREB5 PTGS2 ADD3 GLIPR2 MX1 JUND POU2F2 RETN CLEC7A HMGB2 EMP3 TCF7L2 NFKB1 CALCOCO2 EGR3 HK2 EIF1 STX11 SNX10 H3-3B NFKBID NR4A2 PDE4B MBD2 COL1A1 PPP1R15A DNTTIP2 TNIP3 FTH1 BAZ1A SIAH2 FOSL2 LRRFIP1 C5AR1 LMNB1 STK38 NINJ1 GADD45B FCN1 LRRK2 IL23A PTPRE EREG MYADM APOL6 FFAR2 TMEM52B LSP1 RNF19B RIPK2 HPSE NEXN TRIB1 LYN CDC42EP3 F3 RABGEF1 SKIL ETV3 S100A12 OSM COTL1 RASSF5 PABPC1 HBEGF EZR CD48 CFP ELL2 MX2 BCL6 PLAAT4 ITGAM CHD1 GPCPD1 ACSL1 PADI4 RCSD1 AREG CASP4 HAS1 EHD1 PFKFB3 IRAK3 VSTM1 NFKBIA BIRC3 EIF4E3 CD37 LYPD3 PLIN2 ITGAL SH3KBP1 FGD4 CDKN2D NLRP3 PPP1CB NDEL1 CD36 DDX60L RNASE2 NBN UBE2D1 MID1IP1 SRGN THBD CSF3R CD93 HSH2D CLEC4D ZC3H12A SPN APLP2 RASGRP2 PILRA BTG2 CXCL8 PLAUR TNFAIP3 FPR1 MGST1 VASP OAZ1 CCL4 JOSD1 GBP1 CD14 MT2A HCK CEBPB BST1 BTG1 GABARAPL1 CARD16 RPL11 ETS2 SMARCD3 DDX21 SLC25A37 ADA2 CD83 XBP1 ADCY9 SRSF5 NAMPT RGS2 GLT1D1

Column: thnov12p1074s7.xlsx-Supplementary_table_6_9-Unnamed_3
Caption: Supplementary table 6  Click here for additional data file
Genes (338): RPH3A TET2 ZC3H12A DDX3X MBD2 NBN RBP7 VMP1 CCRL2 LILRA2 F3 S100A9 RARA RPS9 UBXN11 FTH1 GADD45B RABGEF1 NINJ1 PLAUR FCN1 TBL1X PECAM1 NOTCH2 IFI44L SLC11A1 SMARCD3 IFI6 CD37 PELI1 AGTPBP1 PTPRC C9orf72 PLAC8 CLEC4D VSTM1 SPN APLP2 SERPINB2 ACSL1 MYD88 EZR ATP2B1 RCSD1 NFKBIZ S100A6 WSB1 RAC2 CLEC4E RPS13 RGS2 CEBPB MCL1 CYCS IRS2 CDKN2D ADM OR2B11 SOD2 OLR1 GBP1 FGD4 B4GALT1 MT2A MX1 CD14 CFP ADD3 HMGB2 CXCL2 THBS1 LYPD3 FGR BCL2A1 TREM1 PTGS2 JUND MSN KCNE1 TCF7L2 BCL3 H3-3B CASP4 SLC2A3 FLT1 BTG1 STX11 SLC7A5 PABPC1 AGTRAP LSP1 MGST1 RNASE2 ETS2 RIPK2 CFLAR TNFRSF1B PLBD1 IL6 BTG2 CORO1A PPIF CD300E IFITM2 SAT1 CD93 CD48 EGR3 NRGN IER2 PMAIP1 SP110 IRAK3 ADCY9 NFKB2 CCNL1 CCL20 VSIG4 FFAR2 CHD1 ANXA1 NAMPT MBOAT7 APOBEC3A CSF3R BCL6 BIRC3 MX2 RNF19B APOL6 PPP1R15A PLAAT4 LMNB1 RPL11 MNDA VIM BASP1 CDC42EP3 DDX21 TADA2A PLEK LYST IL23A EMP3 ARRB2 TKT GMFG CD36 RASSF3 TNFSF10 NFE2L2 JOSD1 HLA-C CCL4L2 NFIL3 OSM FOSL2 UPP1 EIF1B PNPLA8 FCER1G GBP5 LCP1 FPR1 RILPL2 CREM HK2 PDE4B CREB5 NFKBID MPP7 S100A8 RXRA GBP2 SAMSN1 RAB27A COL1A1 ELL2 MTARC1 GLT1D1 CDKN1A CHST15 NR4A2 IRF7 OAS1 MAP3K8 CARD16 HPSE NFKB1 SMCHD1 CRISPLD2 PLIN2 CAST IL1B PRAM1 ITGAM CD83 HSH2D ITGAL JMJD1C CASP1 IVNS1ABP VNN2 LYZ COTL1 HCK GAS7 TNIP3 DENND5A PARP14 TNFAIP6 BAZ1A CD55 PADI4 SKIL CXCL3 OAZ1 LRRK2 SH3KBP1 GABARAPL1 GPCPD1 POU2F2 BST1 CALCOCO2 FCAR SULT1B1 MID1IP1 C5AR1 CLEC7A CTSS SIRPB1 NEXN S100A12 CD52 DUSP2 LRRFIP1 SLC25A37 NFKBIA LDLR PARVG SERP1 KDM6B OASL DDX60L SIAH2 CCL4 VCAN SERPINB1 BACH1 SLC24A4 ZFP36 XBP1 SRGN SEPTIN9 DOCK8 HAS1 NLRP3 LYN PTPRE TNFAIP3 GCA DNTTIP2 PILRA IFI44 VASP WARS1 LILRB1 ARL5B ATP1B3 DIAPH1 AREG RYBP DNAJA1 AP1S2 DYSF GCH1 NDEL1 LILRA1 SRSF5 RAB20 TNF PGD ITGB2 MYADM LCP2 TRIB1 TNFSF13B SULF2 RASSF5 PIM3 POLR1F STK38 EIF4E3 TMEM52B HBEGF IL1A LILRA5 RETN SMAP2 THBD UBE2D1 EHD1 MEFV EIF1 IL1RN TAGLN2 PFKFB3 PNPLA2 RTN3 OXSR1 REL PLP2 ZNF281 SOCS3 CSRNP1 FBXL5 PPP1CB MEGF9 FYN ADGRE5 TNFAIP2 ECE1 AHNAK ETV3 CSTA WAS CYP1B1 SLC35F1 CXCL8 SERPINB9 SNX10 GLIPR2 SERPINA1 NAF1 EREG CDA RASGRP2 PNRC1

Column: thnov12p1074s7.xlsx-Supplementary_table_6_11-Unnamed_2
Caption: Supplementary table 6  Click here for additional data file
Genes (317): COL6A1 CD59 SLC38A7 F5 PLD3 GLUL GSTO1 RDX MYO1B PLA2G7 MAFB ATP1B1 CALU TXNRD1 COX6C WWC1 CCL2 SPARC LGMN TMED9 NLN GNPDA1 TSC22D1 TPP1 RRAGD TPI1 CSTB COLEC12 TIMP2 TSPAN3 CD163L1 NRP1 MMP19 CLIC2 TMEM176A ACP2 FOS CD209 RAP2B MREG FTL CTSB GSAP CTSL PLA2G2D ATP5MC3 C1QC TREM2 CREG1 NFATC1 PLTP ALDOA PAPSS2 ATP6V0B SLC9B2 TDRD3 CST3 MAP4K4 MAP1A SLC2A5 TNFRSF21 MAF ABCC5 SH3PXD2B MGLL LILRB4 SDC2 AK5 RPN2 UGCG AKR1A1 HMOX1 LMAN1 CCL18 CYP27A1 VOPP1 ADAM9 ATP6V1C1 CTSZ SIGLEC15 ATP6V1G1 SLC17A5 MMP9 CTSK SLAMF7 HERPUD1 CA2 LAMP2 MYO1E SCD TCF4 NDUFB2 CXCL12 VAT1 SDC3 SEPTIN11 CALR PBDC1 PLAU APPL2 IL13RA1 CBLB SMPDL3A SCARB2 CTSC TDRD6 EXT1 SLC7A11 CMKLR1 KCNMA1 LTBP2 STRIP2 C1QB GPX1 GCLC VEGFB CD9 NRP2 ITGB3 ABCA1 TNFRSF11A ITGB5 CXCL16 HSPA5 NAV2 BCAP31 ATP6V1B2 ZNF618 C3AR1 LXN FNBP1L OLFML2B FCGRT PSAP MYO1D SPP1 SIGLEC1 IL2RA ITGA2 GNS CTTNBP2NL CYFIP1 JUN ANTXR1 HTRA3 CCL8 F2R HSP90B1 LIPA CD72 SDCBP IQGAP2 DOCK4 LPL NPC2 C1QA GRN LILRB5 MGAT4A HSP90AA1 NPL DSTN FUCA1 ANKH HSPA8 CLTC MERTK CERT1 PRNP SLC25A5 AP1B1 PNKD CD63 ABHD12 ITGAV APOC1 NUPR1 CKB PTGDS RNASE1 LAPTM4A KCTD12 DSC2 CD163 MARCKS AP2A2 SLC39A1 FOLR2 B2M WWP1 HSD3B7 ASAH1 HSP90AB1 RAB13 IDH1 TFRC TMEM119 MGST3 SPPL2A TCEAL4 ASPH MFSD1 ATP6AP2 HTRA1 GAL3ST4 C2 RASSF4 EOGT TTYH3 PDE4DIP AKAP6 CD99 SLCO2B1 CD109 BCAT1 TMBIM6 AKR1B1 DNASE2 BAMBI ISCU APMAP SGPL1 ITM2B RARRES1 EGR1 ARHGAP18 ADAP2 GOLIM4 FNIP2 NCOA4 RHOBTB3 RCAN1 F13A1 HSPD1 DPP4 CPM FOXRED2 YBX1 KCNJ5 ALDH1A1 TMEM176B PMP22 SCPEP1 LHFPL2 ME1 FMNL2 MSR1 TMEM70 PEBP1 LAMP1 ARL6IP1 MITF ENPP2 RGS10 HAVCR2 ATP6V0D2 MMP12 SLC1A3 DUSP6 SLC7A8 NPM1 G3BP1 TNS1 NR1H3 CCL13 ITSN1 GM2A SH3GL2 MPP1 NCEH1 STAT1 GNPTAB PRXL2A TXN ABCC3 FRMD4A GPNMB APOE GATM HEXB PLXDC1 LGALS3 MMP14 CXCL13 ATP6V1A ACTG1 CEMIP2 PTPN1 TNS3 A2M SERPING1 TNFRSF9 GFRA2 TMEM37 RGL1 JDP2 ATP6AP1 SLC29A1 COL27A1 SLC38A6 ATP6V0E1 CD276 ARHGAP10 HLA-A OXR1 CADM1 SLC11A2 TMED10 FCHO2 ATP6V1H EPB41L2 HLA-E SLC37A2 ARL6IP5 SLC40A1 PARP1 SPRED1

Column: thnov12p1074s7.xlsx-Supplementary_table_6_11-Unnamed_3
Caption: Supplementary table 6  Click here for additional data file
Genes (318): EXT1 C1QB DSTN PLAU SCARB2 SDCBP IL2RA AK5 COL27A1 CD99 SLC38A7 ISCU SPRED1 IQGAP2 ATP6V1G1 NRP2 STAT1 CCL2 LIPA FOS LGALS3 MMP9 DUSP6 MGAT4A SLAMF7 CBLB AP2A2 NUPR1 PNKD SGPL1 COLEC12 SLC37A2 CTTNBP2NL MGLL CSTB ADAM9 LAMP2 CD163 RGS10 ARHGAP18 SEPTIN11 GATM DPP4 CALU LHFPL2 HTRA1 CMKLR1 TMEM119 CD209 LGMN MYO1B ATP5MC3 CERT1 ABCA1 CD276 TNFRSF11A VOPP1 MMP19 ATP6AP2 MFSD1 TNS3 SCD KCTD12 CTSB F13A1 TMEM176B GNS ITGB5 SERPING1 FMNL2 GFRA2 ASPH SH3PXD2B GM2A TMED10 GCLC LAMP1 SIGLEC15 CD63 GRN CD163L1 ARL6IP5 LILRB5 TNS1 ACP2 GLUL KCNJ5 CD72 GSTO1 TMEM37 ME1 SLC1A3 B2M RGL1 FCHO2 DNASE2 FOLR2 BCAT1 PEBP1 PLXDC1 TMED9 ABHD12 SLC7A8 TPI1 GPX1 CA2 HLA-A NCOA4 APOC1 MGST3 TTYH3 YBX1 C2 ITGA2 DOCK4 PLTP ITGAV PTPN1 CCL13 PMP22 ANTXR1 PAPSS2 CALR ARL6IP1 CLTC ABCC5 JUN ALDOA AKR1B1 C1QA NPL GSAP EOGT SLC17A5 SLC9B2 CTSC TREM2 LILRB4 ITGB3 PRNP SIGLEC1 SDC3 MMP14 ATP6V1A OXR1 CADM1 HSPA5 ITM2B ITSN1 GPNMB SLC29A1 HSPD1 CDK2 CTSZ CLIC2 CPM MERTK GOLIM4 ADAP2 TMEM70 CTSK RASSF4 ABCC3 G3BP1 APOE CXCL12 HLA-E HSP90AB1 GNPDA1 ALDH1A1 HSPA8 KCNMA1 GNPTAB VAT1 HSD3B7 MPP1 HERPUD1 AP1B1 TPP1 MMP12 MREG RAP2B OLFML2B RARRES1 JDP2 SLC7A11 TNFRSF9 NRP1 ZNF618 CXCL13 SLC2A5 PDE4DIP CXCL16 TMBIM6 CD59 A2M F2R TXNRD1 MAP4K4 TCEAL4 TFRC CTSL IDH1 TNFRSF21 ATP1B1 ATP6AP1 CREG1 PTGDS PRXL2A BCAP31 C3AR1 RNASE1 SPP1 NPC2 NCEH1 FUCA1 UGCG AKAP6 MARCKS TIMP2 NR1H3 ATP6V1C1 TCF4 AKR1A1 FTL CD9 HAVCR2 RAB13 FNBP1L HEXB MITF GAL3ST4 EGR1 FCGRT ATP6V1H CCL18 CYP27A1 PSAP LMAN1 RRAGD HSP90AA1 ATP6V0D2 TMEM176A NDUFB2 FNIP2 ATP6V1B2 SLC38A6 SCPEP1 VEGFB DSC2 NPM1 MAFB LAPTM4A MAF COX6C APMAP SPARC MAP1A TSC22D1 MYO1E BAMBI HTRA3 ARHGAP10 CEMIP2 LTBP2 WWP1 FRMD4A ACTG1 CCL8 PBDC1 ASAH1 MYO1D SLC25A5 CST3 TSPAN3 F5 SMPDL3A MSR1 SLCO2B1 HSP90B1 RCAN1 RDX RPN2 CYFIP1 NAV2 SLC40A1 SLC39A1 SH3GL2 C1QC EPB41L2 NLN TDRD6 STRIP2 IL13RA1 SDC2 CKB LXN NFATC1 LPL ATP6V0B COL6A1 PLA2G2D RHOBTB3 HMOX1 SLC11A2 CD109 PLD3 TDRD3 SPPL2A WWC1 PARP1 ANKH ENPP2 APPL2 TXN FOXRED2 ATP6V0E1 PLA2G7

Column: thnov12p1074s7.xlsx-Supplementary_table_6_13-Unnamed_2; thnov12p1074s7.xlsx-Supplementary_table_6_13-Unnamed_3
Caption: Supplementary table 6  Click here for additional data file
Genes (187): RHOB LAMP3 FN1 NDRG2 CFL1 RB1 TACC1 CREBL2 ARHGDIB CCR7 SLC1A4 RPS24 DBI RPS16 HS3ST1 SAMHD1 GAPT SPINT2 RPS2 UNC5B LILRB2 CHST2 PPIA VEGFA LDHA YWHAH NR4A3 CLDN1 CD1A CLEC11A HLA-DPB1 RPL8 CTSH TSPAN33 CD74 CD81 P2RY6 RPL37A DSE RAC1 SERPINF1 ZNF331 RPL31 RPL29 ZFP36L2 ITM2C AIF1 STING1 SYNGR2 TGFBI INSIG1 SH3BGRL3 RUNX3 SDS MS4A6A ZFP36L1 S100B RPLP0 TXNIP RPL28 HSPH1 MLEC SORL1 NAV1 HLA-DQB2 ITGA9 AHR LST1 PID1 RGS1 RPS5 ACTB KLF4 SLC4A7 HLA-DRB1 CEBPD ETV5 NUCKS1 STK17B FRMD4B CAPG MARCKSL1 PLD4 CANX EBI3 RALA PLEK2 HLA-DMB DNMT1 IL7R NEDD9 GSN ALCAM MEF2C UCP2 CX3CR1 CSF1R SIGLEC10 ARL4C SGK1 HLA-DQA1 PTMA LIMA1 HLA-DRA LMNA PPT1 KLF6 IFNGR1 CPVL TNFAIP8 PPA1 ACTR2 RPL23 RPS29 HLA-DQB1 CLEC10A ANXA2 HLA-DRB5 RPS14 TRAF1 PALD1 ALOX5AP CXCR4 LAIR1 TMEM51 S100A10 SUMO3 CD4 SLC16A10 STAB1 HLA-DOA RPL27A CST7 C3 PARM1 FSCN1 HMGN1 FPR3 RPL34 FCER1A TMSB4X RAP2A GNAS VASH1 LILRB1 PTMS DPYSL2 ADAM19 PDIA4 ADAM8 GNAI2 PTGS1 JAML OLFML3 GGTA1 AXL CD1C VAMP8 ATF3 FCGR2B HLA-DQA2 ARHGAP31 ADAM28 HSPB1 RTN1 CCR2 TSPAN15 ITPR2 CD1E SLAMF8 CIITA S100A4 VSIG4 CYP2S1 PKIB RPS11 IL21R HLA-DPA1 PDIA3 TUBB MRC1 RPS19 ITGA4 PFN1 ID3 RPS18 HSPA1A

Column: thnov12p1074s8.xlsx-Supplementory_Table_7_2-Supplementory_Table_7_2_The_diferentially_expresed_genes_in_venous_ECs_group_between_PD_vs_HC_shown_in_Fig_5F
Caption: Supplementary table 7  Click here for additional data file
Genes (671): L1CAM NDRG1 GSN MMP15 COLGALT1 LDHB CD276 ASH1L FNDC4 FKBP1A MRPL1 SYNE1 HADHB IVNS1ABP MTCH2 SENP1 PAPSS1 CAVIN3 UBE2Z SNRPB ATP5MG IFNAR1 RPS28 PCDH17 CLK1 FTL SPARC TACR1 ITM2B NDUFS6 DUSP6 UQCRB RAP1A MED19 SELE HLA-DOA G0S2 ENO1 B2M DUSP23 FILIP1L HMGN1 TOMM7 BCAM POLR2K PREX2 ATP6V0D1 CCDC3 PXDC1 NOTCH4 VWA1 SNX3 VAMP2 COL15A1 GIMAP8 SEMA4C PPP2R2A IPO11 TRIM56 CAVIN2 TSPAN5 GASK1B DDX3Y NUTF2 FKBP10 RHOB PPP3CA PLP2 LAMB1 MMADHC SPRY1 LGALS3 PNPLA2 TBC1D1 HSP90B1 ANXA2 LAMA5 STARD9 TIMP2 SSH1 COL4A1 COX6C PDIA3 MYL6 HLA-C NACA2 PER1 CAPZA1 STK25 TCIM ACACB HLA-DRB1 COPS9 LAPTM4B GPX1 HLA-DQA1 ENTPD1 JUN NPC2 ITPR1 SRGN PTGDS EIF4E3 LBH PRRC2B APLN DBN1 DYSF MGP FSTL1 RGCC CRISPLD1 APOL3 ZNF428 AHNAK PSAP THBD SPG21 GLT8D2 SERPING1 TMEM223 DUSP1 PIK3IP1 CHP1 SEC31A OAZ2 LYN MMRN1 RNF7 APLNR APCDD1 OSBPL3 CDKN1B BCAP31 HSPA1B SPARCL1 THY1 AFF1 ACTR3 COL3A1 MGLL UQCRH GPI DPYSL2 DOC2B PLOD1 GSTO1 SOX7 AGRN PECAM1 SPTBN1 SELP SLC29A1 MDM2 RPLP1 GBP4 IRF1 COL17A1 CCN1 CAPG CBX1 KLF9 ZYX TXNIP BMAL2 PPL TGFBR3 THRA EPHB4 ENDOD1 SHKBP1 ECM1 GNAQ PICALM ITPKB UBL5 MYH9 PRCP NES GAS6 PRSS23 HERPUD1 ATP1B3 REXO2 RPL27A DHRS7 STC1 COPG1 WWTR1 MMP2 GALNT1 BAX NET1 PERP NDRG2 CRIM1 LMCD1 DAAM1 BTG1 GANAB QPCT SMC6 HAT1 NRN1 MAP1B LRRC32 NCOR1 CCDC80 ARF4 EGFL7 CX3CL1 HBA2 CAMTA1 CD63 KLF6 ATP5F1E ID2 SPATA13 ALDH1A2 UFC1 NNMT SNAP25 BTF3 MYL12B HLA-DQA2 CRHBP CCDC85B CTSS HACD3 LIFR TGFBR2 LEF1 KCTD12 HMGB3 POSTN PAPOLA PXDN TUBB6 CAV1 DDX39A RBPJ TM4SF18 MACROH2A1 CLIC1 MBNL1 MYRIP SNRPD3 SNRPB2 HHEX MAPK1 CALU LRRFIP1 DEGS1 PTGIS SNU13 STING1 LFNG EIF2S1 MRPL51 ACVRL1 HBEGF PSMB2 RBM5 RAI14 VPS13D FOXP1 SKAP2 RASAL2 ROBO1 ANXA11 FOS CSF2RB GMFG CTSB ENAH COTL1 PEBP1 LAMP3 ADAMTS4 FAM43A MEOX2 AP2M1 LY6E AKAP12 COL4A2 GGCT YTHDF2 ARPC3 MAOB FAM107A XBP1 MANF MYO5C LYVE1 GOT2 TMT1A TMEM205 MCTS1 SVIL TACC1 DNAJC10 PIEZO2 KRT10 COL5A2 PTGFRN MKNK2 VEGFC HINT1 SUMO1 MRPS21 MAP3K1 PMEPA1 SLC50A1 TMTC1 MRPL42 SASH1 SNRPD2 NECTIN2 TSC22D3 RBFOX2 NPTXR TIMP3 AKT3 VCAN LAMTOR5 VMP1 MLLT6 HNRNPA1 ADAM10 ATF6 CCL23 NDUFB4 NDUFS5 PHLDA1 TOR1AIP1 UQCRQ ITGB4 AP3S1 COX6B1 PPIA TUFM PSMB5 VPS13B MBOAT7 CD74 TKT PFN1 BTN3A2 SFRP1 PLCB4 SPTY2D1 SLC35F2 GOLM1 ACTG1 HNRNPAB FGF2 SUB1 PALLD SOX17 EDN1 COX7A2 ARL16 H2AZ1 TNFSF10 SPRY4 ATP5PD NSMCE4A TSPAN12 FHOD1 HLA-DQB1 ATP5MC3 RAB3C BRK1 MEOX1 BAIAP2 TEF HCLS1 TSHZ2 C14orf132 CCN2 CAVIN1 RSU1 DUSP22 CD200 PDE9A GALNT15 PARK7 PPP1R15A MTMR2 COL13A1 CFH MAOA CPLX1 CCDC50 DNMT1 GTF2A2 CLU EID1 SLC25A37 DPY19L1 TMEM256 S100A11 PDE2A AKR1C1 NDUFB6 CPXM2 IGFBP7 POMP RAB31 DNAJB11 RFLNB TPM3 PTP4A1 SCARB1 AK4 CALCRL DDX5 EDNRB NREP SOX4 HLA-DRA CXCR4 PIEZO1 MCTP1 PITPNC1 C1R SH3GLB1 SEC61G FBLN2 LHX6 OSBPL1A PRDM1 MRPL27 PROCR NPM1 ELOVL5 PTAFR IGFBP5 ARHGDIB MFSD6 RICTOR IL33 COL6A2 ARF3 NDUFB2 RPS4Y1 UBE2H FKBP5 ENPP4 PRDX4 EMP2 SLC6A6 HMGB2 MCC PFDN4 CUTA DNAJC15 ATP5PB HTRA1 ATN1 RPN2 ZMAT3 LDLRAD3 SLC60A1 CSF3 CYTL1 RPS2 TXNDC17 ZBTB20 NPNT HLA-E CLDND1 ENG EHD4 HSP90AA1 HES1 SYNGR2 NOP10 MMP28 CYBRD1 RASGRP3 YPEL2 FXYD5 ATP1A1 ASPH NRP1 LDOC1 ADGRL4 NAP1L1 RPL37A JARID2 DCAF13 HSPA1A CDKAL1 G6PC3 PRXL2B SYNPO PLPP5 CSTB COX7B TUBB2A RSRP1 MAP4K4 BTN3A3 CARD10 JUND ATP5MC2 DYNLL1 NDUFB1 ST8SIA4 LGALS1 RAB13 TUBB SGK1 GOSR2 ELN PLAT SNCG ATP5MF ELAVL1 SRPRB MLPH SPATS2L TMEM204 CNP SCARA3 ABHD6 CLDN11 GPR68 CERK RPLP0 SCD5 LITAF TMEM230 TIMMDC1 STMP1 PLAUR ATP5F1C RHOJ METAP2 TXN FLT1 ARRDC3 TMED3 BEX3 PDE4B NGLY1 NELFCD NDUFA1 CALCOCO2 SORBS2 GPIHBP1 AMIGO2 SERPINE1 SYNE2 CNOT2 LTBP2 FDCSP HSPA5 SMIM30 RWDD1 CBX7 TRIM27 PDE8A YWHAQ TAF9 SERPINH1 THBS1 RTCB SNRPD1 ANKRD65 GPX3 ARL4A HLA-DPA1 PCDH19 RPS27L COPB2 LSM14A INSR PPA1 NFE2L1 FSCN1 ADAMTS9 CCND1 RUNX1T1 FBN1 RPL6 SAT1 RABL3 EEF2K MRPL52 RPGR TSPAN7 LRP5 MARCKSL1 ST6GAL1 CFDP1 PON2 SF3B3 ZDHHC20 BACE2 CAST ATP5F1B NUB1 RPS16 SELENOM AOC3 PKM SMAD6 MMRN2 LYST PSMG4 C1orf115 ANKRD29 IGFBP2 TPSB2 KCTD10 SH3BGRL2 MRTFB MDH1 EPS8 DPH3 SLCO4A1 MLEC LAMC2 SNRPG ROMO1 NDST1 C1orf54 CSF1 SLC25A5 ELK3 TSPAN2 DOCK11 TUG1 SUN1 TAF1 EIF5A TGM2 CFL1 IFITM1 MYO1B CNRIP1 SPTAN1 FAM171B DRAM2 TBL1XR1 CPD RPL10A LPAR6 CTHRC1 PGM5 PDK4 SELL LAPTM5 PWP1 NPTN TPT1 COL6A1 NYNRIN OAF RAN TUBA1A SERF2 TPSAB1 PLA1A MSH2 JPT1 CCDC88A CPNE1 OSTC

Column: thnov12p1074s8.xlsx-Supplementory_Table_7_3-Supplementory_Table_7_3_The_diferentially_expresed_genes_in_venous_ECs_group_between_PDT_vs_PD_shown_in_Fig_5F
Caption: Supplementary table 7  Click here for additional data file
Genes (311): R3HDM4 CLDN5 RELA NES IL6ST HSP90B1 GADD45B NCOR2 ZNF787 NAMPT LYVE1 NIBAN2 RRBP1 LBH LDHB ACTR2 CDC37 CCDC90B NFKB2 MT2A ANXA5 S100A2 TIMP3 EPN1 MKNK2 LMNA HLA-DRA PDIA3 CST3 MCTP1 CCN1 ITGA5 PCDH17 SYNGR2 ZYX CLIC2 GIGYF1 RFX1 SBNO2 CBX6 TSC22D3 LRRC1 NUCB1 EFHD2 NR4A2 RND1 FXYD5 PRKCSH S100A8 CNKSR3 CLK1 CD81 LAMB1 SLC3A2 COL4A1 SH2D3C OAT GASK1B RASGRP3 LRP5 IFITM2 PIM3 PPIC HSPA5 KRT14 COL3A1 ATF3 NHERF2 RPS27L ELK3 TEF SLC38A2 AGFG2 RARA SOD1 APOLD1 LRRC8A CD74 BHLHE40 KLF4 ZBTB7A ZFAND5 RSRP1 SELENOF ENG PPDPF MYH9 PTMS PNPLA2 PTK2B UBN1 YWHAQ FLNA CDA SEC11A ACTG1 DAZAP2 MYO1B MAPK3 TUBA1A VWF RALGDS BRD4 ITGB4 VAMP2 AFAP1L2 SHANK3 YBX1 HOXD9 RALB RAPGEF3 MMRN1 EIF4A2 CD151 BCAM ITGA6 SUB1 NPNT SERPINE1 JAG2 RPL18 NFIC ENTPD1 HLA-DRB1 MAOA SORBS3 POSTN SSR4 IL1R1 IFI6 DSP STMN1 CMPK1 ADAMTS1 ARL5B TEK MGAT1 PDE2A CDKN1A LIMS2 TAMALIN HLA-F SEM1 HES1 BTF3 MIDN APLNR HSPA8 CLU RGS16 TRIM28 RPS9 CD55 TRIM56 COMMD6 CALCRL CYYR1 RPL5 NFKBIZ HLA-C SNCG NR1D1 ZBED1 EIF2A LGALS1 SOD2 CFI HNRNPK LPAR6 RPL28 JUN PER1 FBN1 RPS3 ALDOA CITED4 ODC1 PLD3 RPS4Y1 TRIM47 INHBB RHOJ RPL10 ACTN4 GGT5 BCL2L1 KHSRP CD109 TCF7L1 HSPA1A TNFSF10 ACKR1 SF3A2 IGFBP5 DUSP6 RPL6 FOS EGLN1 CDC42EP4 PXDC1 TPSB2 UQCRHL TPSAB1 SRGN CENPB PPP1R15A KDR ID1 ADGRL2 TXNIP SRSF3 AQP1 CIZ1 CRTAC1 MTA2 CCL2 GIT1 HSPB1 HLF PLVAP A4GALT VWA1 RPS6KA2 HNRNPUL1 THY1 ATN1 MMADHC MRPL33 NRP1 SF3B2 HBEGF SNRPB CASKIN2 CYP1B1 RPSA2 HLA-DPA1 RPS28 CD9 SLC1A5 IL33 COL1A2 CX3CL1 FOSB EGR1 MAPK11 TRAM1 HLA-DRB5 MGP TGM2 CD59 PCDH1 RGCC SAT1 TAOK2 CDC42EP1 UQCRB CLIC4 KDM6B BCL3 CSF3 TAPBP ITGB1 TLN1 ARL2 CXCL2 CPNE2 FAM110D AHR SOX18 MMRN2 PSMA3 RPS12 FDCSP KLF6 NT5E CAV1 DDX3X F2RL3 ZFP36 TRA2B LGALS9 HLA-DPB1 SKI CMIP GSN MED24 MMP2 SPTAN1 ID3 PRPF6 WASF2 SEPTIN9 FBLN2 FAM107A COL1A1 PLAUR KRT5 CFH PLEC BSG SELE IER3 CLDN11 LAMA5 HYAL2 GADD45A GNAI2 EGFL7 PRMT1 HLA-DQA1 SLC2A3

Column: thnov12p1074s8.xlsx-Supplementory_Table_7_4-Supplementory_Table_7_4_The_diferentially_expresed_genes_in_venous_ECs_group_between_PDT_vs_HC_shown_in_Fig_5F
Caption: Supplementary table 7  Click here for additional data file
Genes (690): TPSB2 RBFOX2 HLA-DQA2 RFLNB CCDC92 AGFG2 PCDH17 PSMD8 ALDOA PFN1 PHLDA1 MMP28 MTMR2 JARID2 AP3D1 TXNDC17 TGM2 HLA-DRB1 MIDN ACTR3 PLXDC2 FILIP1L SMIM12 TAF1 SYPL1 PDCD7 CSNK2B CAV1 APLNR DUSP6 LAMC2 SLC25A37 FOS SAFB2 NNMT SHISA5 CLIC4 NDUFS6 PECAM1 CAVIN2 NUB1 CCN2 APOL3 HLA-E CD200 GIMAP8 SBNO2 PREX1 ARPC2 S100A13 AKT3 LDOC1 PDE4B CYBRD1 KCTD12 YWHAE FGF2 SPATA13 SFSWAP TNFSF10 CLINT1 FNDC4 TAOK2 SGK1 HCLS1 PRDM1 ATP5PB KLF9 SPARC RNF38 ZNF787 WWP1 SNRPD2 CTSS CSF3 RGCC ZFP36L1 ISG15 PDLIM7 CD9 POLR2M SYNE1 AP2A2 SERPINH1 SOCS4 HSPA1A LAMTOR5 SERPINE1 NTN4 S100A2 LYN PSMD11 WIZ CAPZA1 GNS ECE1 UBL5 BMAL2 COL17A1 CYYR1 GLT8D2 TMEM47 FHL1 RND1 CPLX1 AKT2 MGAT1 HOXD9 LDLRAD3 LRP11 IFITM1 SPTBN1 CDKN1B PPP1R18 PDLIM1 UBE2H DST COPG1 PLEC DRAP1 LAMB1 RPL27A EIF4A3 CLSTN3 B2M ARL4C RGL2 DPYSL2 PPL PCDH19 WDR45 HDLBP PLEKHM2 CDH13 GALNT1 ECM1 TOB1 TIMP3 COL4A1 COPE XBP1 OSMR TUBB6 SAMD1 PRSS23 SNRPG ITPKB FSCN1 NOP10 RELA ATP5F1D NDRG1 MYSM1 MEOX2 CLDN11 ACADVL PRKCSH EPN1 SMAD6 MACROH2A1 FKBP1A FAM43A LGALS9 FNBP1L MYL12B RBCK1 NDST1 CALCOCO2 CHID1 UBE2Z SRPRB PALLD APOLD1 RBM5 SERINC1 GPR68 CHD3 ENO1 CSF2RB CDKAL1 IPO11 BCAR1 TGFBR2 PLAT RASA3 DNAJB11 FIS1 RPS27A ENDOD1 MCRIP1 ENAH CD55 IDH3G ZMAT3 AKR1C1 MEOX1 HLA-DRB5 TKFC HNRNPUL1 TUFM SIRAL2 GALNT15 NUTF2 KCTD10 ENPP4 PLVAP AMOTL2 VCAN CD109 GADD45B UQCRQ CD46 COL5A2 RUNX1T1 ATG9B ENG IL1R1 ARF4 CYP1B1 THBS1 SENP1 LAPTM4B ANXA5 LAS1L LFNG DUSP1 CCDC50 ST6GAL1 GABARAPL1 CCDC3 PMEPA1 SBDS RAN MFSD6 UQCRH CLDN5 NR4A2 AOC3 TRAF3IP2 TIE1 NRN1 OAF H3-3B NSMCE4A EPHB4 INPP5K FDCSP GANAB CNPY3 ITGA5 IL3RA CCDC88A GIMAP1 CNDP2 MTCH2 CFL1 CCDC85B LITAF SRRT FKBP5 AFAP1L2 EXOC5 MAP1B KRT14 HOXD10 PXDN SF1 RNF145 C14orf132 IFI27 RPS28 SNRPD1 GOT2 GPX3 TPI1 GTF2F1 CHCHD2 HSPB1 PKM FLOT1 HLA-DOA NRBP1 CD59 TRIOBP CAPG APCDD1 HSPA5 TMEM204 GIPC1 GAB1 MCC RSU1 TSPAN12 CTSB SYNE2 HYAL2 UBA52 DAP PIEZO1 LAMP3 CPXM2 SNU13 NLGN2 VEGFC LRP10 CLU ABCG1 HSPA1B SPRR2A MANF PREX2 AMIGO2 FEZ2 RIC8A ATP1A1 TOMM34 GPX4 EML3 TOMM7 CNPPD1 SVIL MGP BTG1 MTSS1 ARL4A IL32 SLC7A1 CPNE2 COX6B1 ALDH1A2 SRRM1 ZNF22 IL33 HMGB2 TXN LPCAT2 LAPTM5 MBOAT7 SLC60A1 CNP SIN3B SNX4 RBP5 A4GALT SF3B3 TIMP2 MLEC PLPP5 USP11 AHNAK DBN1 FLT1 NELFCD SOX4 CREG1 CD81 PDK4 TIMMDC1 IFI6 TUG1 C1orf54 ARF3 CAMTA1 ACKR1 INO80C BANF1 R3HDM4 LSG1 TCIM JPT1 CUTA PLA1A CXCR4 LTBP1 NPC2 SHKBP1 UBA1 MMP2 LRRFIP1 CITED4 DDX39A RAI14 KRT6A TGFBR3 HSP90AA1 CAVIN3 MAOB NECTIN2 S100A8 MRPL52 TMT1A IL6ST FBLN2 CCDC80 PSMB3 LIFR ABCF1 HADHB FLT4 AKT1S1 PGM5 VWA1 PRMT1 POMP L1CAM INSR PSMB5 SPRY1 JAG2 ACTN4 CSTB STK25 UQCR11 UFC1 TMEM256 MAN1A1 MRPL41 RPS27L RPS9 SERPING1 COTL1 SPARCL1 ADPRH MAP3K1 TUBB2A PMF1 TRIM47 CPD HLA-DPB1 GSN RPL28 PDLIM4 COLGALT1 CD63 GBP4 GRN NREP RNF7 CALR NUCLEOLIN TMEM184B ATP5MG MAP4K4 YTHDF1 BTN3A3 SREBF2 HCFC1 TAX1BP3 RRP15 ANKRD65 TBC1D1 PAPOLA SEMA4C S100A11 DDX21 TSEN34 EEF2K COL15A1 STC1 GPI SRSF3 SUN1 TNFRSF10D GAA EID1 TXNIP JAK3 NIBAN2 HSPH1 ARRDC3 BCL3 LEF1 C1R SELL SNRPB EMP2 GPX1 NOL4L BAX TSPAN2 ANXA2 INPP5D NOTCH4 IL2RG COL6A2 SCARA3 POFUT4 G6PC3 DDR2 CPNE1 IFITM2 SH3BGRL2 SLC25A39 ZNF428 IGFBP7 SLC39A7 SELP PON2 RAB31 SHFL ACVRL1 SOX18 SDCBP MED19 HAPLN3 COL6A1 ADAMTS4 LAMA5 MGLL MED24 BTN3A2 BCAP31 ID2 RUVBL1 ROBO1 LRRC8A YTHDF2 AP2M1 ATP5MC2 PERP ATP5F1B WDR82 ST6GALNAC4 HSD3B7 FIBP PTAFR CDC14B PSMB2 PTGIS PTGDS NFKB1 TPSAB1 ERAP1 FOSB SYNPO PPDPF MBNL1 RPLP0 CRIM1 EPHA2 AKAP12 PSENEN PITPNC1 VMP1 WWTR1 MAP3K13 ZNF358 ATF3 NAP1L1 SF3B4 RGS16 TOR1AIP1 TRIM28 KRT5 PPP2R1A DGUOK HBA2 PELI1 EIF5A MAGED2 SSH1 RICTOR ATP5MC3 PLOD1 CRHBP PPIA COL4A2 ACTR2 RAB13 HTRA1 MMP15 PPP2CA DSP PRXL2B GIMAP7 OTUB1 VPS25 HNRNPDL CCND1 PROCR STC2 FCGRT NDUFS2 EPS8 GRIPAP1 FHOD1 CLDN15 TSPAN7 PRCP SPATS2L NFE2L1 DNMT1 THY1 TACC1 CCN1 DYSF STARD9 ADGRG1 CDK17 AK4 TMEM205 MARCKSL1 PEBP1 BTG2 BSG SNRNP70 SART1 DHRS7B DSTN RPN2 ELAVL1 INHBB DYNLT1 ANO6 AP2S1 EIF4A2 DAAM1 ATF6 TMED3 PROX1 ZYX NFATC1 MYO1B HK1 CNKSR3 COMMD7 IVNS1ABP TENT2 LYPLA2 TNIP2 SEMA3F ITM2B SELENOM SERF2 EHD4 RPS2 AFF1 MYL6 KCNN3 CENPB ME3 MLPH ATP6V0D1 DUSP23 NRARP CDC42 FRG1 MAP1LC3A FTL QPCT ITGA6 S100A9 NDUFB2 COX7A1 NOVA2 SASH1 GAS6 LYST CD276 MED23 VKORC1 PCDH1 ID3 PIEZO2 PLP2 ECH1 VPS13B FSTL1 BAG6 SHANK3 RPL10 RBPJ CFDP1 BACE2 EIF3I DDAH2 HDGF CTSD EGLN1 EGR1 NDUFB4 TMTC1 PSMB1 ID1 RASAL2 ATP5MF SOX7 RPS23 ARHGEF2 CLEC3B
